Source: Rummagene, which extracts columns of genes from supplementary tables. Genes are given as human symbols even where the study used another organism, and not in the table's order.

Genes (27): SMAD4, FGFR1, GNAS, KRAS, ALK, MET, PTPN11, ERBB2, CDK4, PTEN, NTRK3, BRCA2, JAK2, APC, MYC, ATM, KIT, FBXW7, NF1, BRAF, PIK3CA, PDGFRA, CDKN2A, TP53, RB1, CCND1, NOTCH1
Column: 41467_2025_61823_MOESM4_ESM.xlsx-Fig_2a-features

Genes (28): TP53, GNAS, FGFR1, ALK, MET, FBXW7, CDK4, ATM, ERBB2, CCND1, NOTCH1, MYC, KIT, PDGFRA, NF1, PIK3CA, BRCA2, NTRK3, SMAD4, KRAS, PTEN, CDKN2A, RB1, APC, JAK2, PTPN11, BRAF, EGFR
Column: 41467_2025_61823_MOESM4_ESM.xlsx-Fig_2b-features; 41467_2025_61823_MOESM4_ESM.xlsx-Fig_2c-features; 41467_2025_61823_MOESM4_ESM.xlsx-Fig_2e-features

Genes (27): RB1, ATM, PTEN, BRCA2, FGFR1, NF1, MYC, NOTCH1, ERBB2, CCND1, FBXW7, PTPN11, BRAF, PDGFRA, PIK3CA, ALK, GNAS, JAK2, TP53, EGFR, KIT, MET, CDK4, SMAD4, NTRK3, APC, CDKN2A
Column: 41467_2025_61823_MOESM4_ESM.xlsx-Fig_2d-features

Paper: PMC12289920
